Source: Rummagene, which extracts columns of genes from supplementary tables. Genes are given as human symbols even where the study used another organism, and not in the table's order.

Genes (6): BCL2, CASP3, CASP8, CASP9, GAPDH, TP53
Column: mjhid-13-1-e2021049.nxml--GENE
Caption: P53, CASP3, CASP8, and CASP9 genes were designed using the Beacon software (Applied Biosystems; **Table 1**)  Sequences of primer selected for real-time PCR quantification using SYBR GreenBcl-2BaxP53CASP3CASP8CASP9GAPDH

Paper: PMC8265378
